Source: Rummagene, which extracts columns of genes from supplementary tables. Genes are given as human symbols even where the study used another organism, and not in the table's order.

Genes (8): CPSF6, CSPP1, DCBLD2, FAM120B, MKLN1, NFATC3, TADA2A, ZBTB20
Column: main.nxml--Parental_gene
Caption: with sorafenib resistance of HCC were obtained from circBase analysis and were listed in **Table 1**  The detailed information of candidate differentially expressed circRNAs associated with sorafenib resistance of HCCDCBLD2ZBTB20NFATC3CPSF6CSPP1MKLN1TADA2AFAM120B

Genes (613): ABCA8, ACADM, ACTR2, ACVR2A, ACVR2B, ADAM17, ADAM22, ADIPOR1, ADNP2, AGAP1, AGTPBP1, AHRR, AIDA, AK9, AKAP13, AKAP5, ALDH1A1, AMMECR1, ANGPTL2, ANKHD1, ANKIB1, ANKRD52, ANP32B, ANXA1, ANXA3, AP3M1, APAF1, APOLD1, APPBP2, AQP3, ARAP2, ARF4, ARHGAP28, ARHGAP42, ARHGEF37, ARHGEF7, ARID1A, ARK2N, ARL5A, ARNT, ARRDC4, ASB7, ASPH, ATAD2B, ATF7, ATOSA, ATP1A1, ATP1B1, ATP7A, ATXN1, AXIN2, AZI2, BAZ2B, BBC3, BCHE, BCL2L11, BICDL1, BMF, BMI1, BNIP3L, BRD1, BRIX1, BRK1, BRWD1, BRWD3, BTBD3, C18orf32, C1orf198, C2CD4A, C3orf70, CABYR, CADM2, CALM1, CAMK1D, CAMTA1, CAND1, CAPN7, CAPRIN2, CASP10, CASZ1, CAVIN3, CBFB, CCDC126, CCDC18, CCDC50, CCN1, CCNC, CCND2, CCNT2, CCP110, CCSAP, CCT4, CCT5, CD164, CD2AP, CD4, CD47, CDH2, CDK19, CDK8, CDKN1B, CDON, CDV3, CEP295, CHD7, CHD8, CHERP, CHMP4B, CHSY1, CIT, CLDND1, CLGN, CLIC2, CLINT1, CMTM4, CNOT2, CNR1, CORO1C, COX15, COX7A2L, CPEB3, CPEB4, CPNE8, CREBL2, CREBZF, CRKL, CSNK2A1, CTCF, CTDSPL2, CTTN, CXCL12, CYLD, CYP1B1, DCAF12, DCLK1, DCUN1D1, DCUN1D4, DDHD2, DDIT4, DDX3X, DDX3Y, DDX42, DDX6, DENND1B, DEPDC1, DERL1, DGKE, DICER1, DIRAS1, DIRAS3, DNAJC14, DNAJC6, DPH6, DPP8, DSCC1, DTX3, DUSP18, DUSP19, DYNC1LI2, DYRK1A, E2F2, ECPAS, EFCAB14, EIF1, EIF3J, EIF5, EIF5A2, ELAVL2, EOGT, ERBB3, ERBB4, ESR1, ETS1, ETS2, ETV3, EVI2A, FAM120A, FAM13A, FAM167A, FAM199X, FANCD2, FAT2, FBN2, FBXO28, FBXO9, FCF1, FCHO2, FERMT2, FGF5, FKBP9, FMR1, FNDC3A, FNIP2, FOS, FOXN2, FOXP1, FRAT2, FRK, FRS2, FZD3, GAB1, GABRA1, GALC, GALNT3, GATA4, GBX2, GEMIN2, GGA2, GLMN, GMFB, GNAI2, GNAI3, GNG12, GNS, GOLPH3L, GPBP1, GPM6A, GPR137B, GPR68, GRB10, GTF2B, GTF2E1, H3-3A, HAUS8, HDX, HECTD2, HEG1, HEXIM1, HIPK1, HIPK2, HLTF, HMBOX1, HNRNPA0, HNRNPA3, HNRNPD, HNRNPH3, HOXA7, HOXC10, HSPA8, IFIT2, IFRD1, IGF1, IGF2BP2, IKZF4, IL17RB, IL1RAP, INSIG1, IRF2, IRX5, ITGB8, JAK3, KANSL1, KBTBD8, KCTD2, KDR, KDSR, KIAA1549L, KIF16B, KIF5C, KIT, KLC1, KLHL18, KMT2A, KMT2C, KPNA1, KPNA2, KRIT1, KSR1, KYNU, LBR, LHFPL2, LIFR, LUC7L3, LYPLA1, MAGI1, MAP3K10, MARCKS, MARF1, MARK1, MAT2A, MBD2, MDM2, MDM4, MEGF9, MEIS1, MEX3A, MFAP3, MFN2, MIA3, MIDN, MIER3, MIS12, MITF, MLLT6, MMP1, MPZL1, MRPS35, MRPS7, MSL1, MSL2, MSN, MTMR6, MYBL1, MYEF2, MYLIP, MYO10, NAA25, NANOS1, NAP1L1, NAP1L2, NAP1L5, NBPF3, NDFIP1, NDFIP2, NDUFA1, NEFH, NEU3, NFAT5, NFATC3, NFIB, NFYB, NGRN, NIPAL4, NLK, NNT, NR2C2AP, NSUN4, NSUN7, NUDT21, NUP58, NXPH1, OSBPL3, OSTM1, OTUD4, PAIP1, PAIP2, PANK3, PAPOLG, PAX8, PBX3, PCDH10, PCDHA1, PCDHA10, PCDHA11, PCDHA12, PCDHA13, PCDHA2, PCDHA3, PCDHA4, PCDHA5, PCDHA6, PCDHA7, PCDHA8, PCDHA9, PCDHAC1, PCDHAC2, PCGF3, PCMTD1, PDCD10, PDE4B, PDGFA, PDGFD, PDP1, PELI1, PFKFB2, PGGT1B, PHACTR4, PHF12, PHF2, PHTF2, PIEZO2, PIK3R1, PITPNM2, PKIA, PLCL2, PLEKHA2, PLEKHA6, PLXNC1, PNO1, PNRC2, POGZ, PPIL1, PPP1R15B, PPP1R2, PPP1R8, PPP2R2A, PPP3R1, PPP6C, PRDM2, PRKAR2A, PROM2, PRPS1, PRRC2B, PRUNE1, PTBP3, PTEN, PTGR3, PTPA, PTPN3, PTPRM, PURA, QKI, RAB15, RAB18, RAB1A, RAB3A, RAD51, RALA, RALGAPA1, RANBP2, RASGRP1, RASSF5, RBM5, RBSN, RC3H2, RECK, RETREG1, REV1, REV3L, RFX7, RGS6, RIMS3, RIMS4, RNF4, RNF44, RNPS1, RPL17-C18orf32, RPL37, RREB1, RSBN1L, RSRC2, RUNX2, S100PBP, SAMD8, SBK1, SC5D, SCARB2, SCD5, SCOC, SDC2, SDCBP, SEC23A, SEC23IP, SEC24B, SEC24C, SEC62, SECISBP2, SECISBP2L, SEMA3C, SEMA6D, SENP7, SERPINB2, SERPINB5, SFT2D3, SH3BGRL, SH3BP4, SHANK2, SHLD2, SHTN1, SIM2, SKIC8, SKP1, SLC22A3, SLC25A36, SLC25A37, SLC25A43, SLC25A44, SLC2A13, SLC35F5, SLC40A1, SLC46A1, SLC4A4, SLC4A7, SLITRK5, SMARCA1, SMARCA5, SMC1A, SMC2, SNAP23, SNAP29, SNX29, SNX4, SOCS1, SOCS3, SOCS4, SOCS5, SORT1, SPART, SPATA2, SPCS2, SPOCK1, SPPL3, SPRED2, SPTSSA, SRPK2, SRSF10, SRSF2, SRSF7, SSRP1, STAC, STK24, STK38L, STMN1, STOX2, STYX, SUN2, SUSD5, SVIP, SYBU, SYNCRIP, SYNPR, TAF11, TAF9B, TAOK1, TBC1D22B, TCEA1, TCF12, TCF4, TCF7L2, TENT5A, TFAP2A, TFG, TGOLN2, THAP1, THBS1, TIMP3, TIPARP, TLE3, TLNRD1, TMCC1, TMEM132B, TMEM165, TMEM209, TMEM25, TMSB15B, TNPO1, TNRC6B, TOX, TP53BP2, TPBG, TPD52L1, TPM3, TRAM1, TRAM2, TRIM14, TRIM2, TRPS1, TRUB1, TSC22D3, TSPAN13, TTC39C, TTC8, TTF2, TUB, TUBA1A, TWNK, U2SURP, UBE2E3, UBE2J1, UBE2N, UBE2W, UBN2, UHMK1, USP53, USP6NL, VAPB, VEZF1, VGLL4, VKORC1L1, VPS13C, WASF2, WDR35, WDR47, WDR77, WEE1, WSB2, WWTR1, YOD1, YTHDF3, YWHAG, ZBTB41, ZBTB5, ZCRB1, ZDHHC21, ZFAND5, ZFHX3, ZFP30, ZFP36L2, ZFP90, ZFYVE16, ZHX1, ZKSCAN8, ZMYM2, ZNF181, ZNF207, ZNF275, ZNF326, ZNF385A, ZNF460, ZNF543, ZNF572, ZNF594, ZNF615, ZNF616, ZNF618, ZNF624, ZNF629, ZNF652, ZNF704, ZNF83, ZNF91, ZSCAN31, ZSWIM4
Column: mmc1.docx-1-Target_gene
Caption: Multimedia component 1

Paper: PMC10700118
